Paper: PMC9946831 (part 3 of 3)
Gene lists read by software from the paper's tables and supplementary files (Rummagene). Names were converted to human gene symbols, whatever the organism studied; row order is not kept.

Column: 41586_2023_5710_MOESM4_ESM.xlsx-ED_Figure_2-ED_Figure_2b_IMR90E6E7; 41586_2023_5710_MOESM4_ESM.xlsx-ED_Figure_2-ED_Figure_2b_WI38SV40LT
Genes (61): CD69, IL1RN, EPAS1, CDKN1A, ABTB2, PNRC1, SERPING1, MCOLN2, CX3CL1, ABLIM3, ATF3, THBD, MT1F, LAMP3, FAM241A, CCL2, HLA-F, PDGFRL, PSMB9, CFB, COXFA4L3, TNFSF10, CYP1B1, NOD2, APOL3, CD74, TLR3, DDIT4, MT1M, IDO1, NPAS2, MT1G, GBP2, SAA1, APOL1, IFI30, CASP1, DUSP5, GCH1, TXNIP, RTP4, CLEC2B, PLAAT4, TMEM51, IGFBP2, ISG20, GCA, FNDC3B, MAFB, TNFAIP6, CCR1, GBP4, CXCL11, IRF1, TNFRSF10A, TNFAIP3, SAT1, MAFF, PMAIP1, GBP5, CPT1A

Column: 41586_2023_5710_MOESM4_ESM.xlsx-ED_Figure_5-ED_Figure_5d
Genes (5): IFNB1, CXCL10, IFI44, ISG15, CCL5
